Paper: PMC5752532 (part 1 of 3)
Source: Rummagene, which extracts columns of genes from supplementary tables. Genes are given as human symbols even where the study used another organism, and not in the table's order.

Column: oncotarget-08-109436-s003.xlsx-LSIL_vs_HSIL-Label
Caption: and BC values of other genes in the network analysis can be found in **Supplementary File 2**
Genes (905): MYL12A PSMB1 JUND ARID1B TP53 KAT2B TNKS H1-1 PLCB2 NEUROD1 PAFAH1B2 RPS6KA3 TOP3A POLK NCAPH TUBGCP3 ACTA2 SUMO1 PRIM1 ATP2A1 GYS1 KIF22 CLSPN CENPP CSNK2A2 NCOA2 MAPK8 MCM7 FANCM MEAF6 TUBGCP6 PER2 MYL5 RNASEH2A MITF HELZ2 RAD21 CENPN HSPA8 FAAP20 HDAC3 ELAVL1 DPF2 SPC25 ATRX EPHA7 ZRANB3 SPRTN DDX17 PAAF1 ASF1B BNIP3L NCF2 CENPE RAC3 PSMD5 ADRM1 TK1 CDC14B STK35 SF3B3 EXO1 MAD2L1 FOXO3 CHAF1A DNTT RPA3 BRIP1 KAT2A RAD1 MOV10 PSME1 HNRNPA1 CDK5 CKS1B UBE2B TUBA1C ITGA7 INSIG1 POLA2 POLE MCM4 FER DNA2 RHOQ CDC37 XRCC5 XBP1 KLK3 APEX2 UBB MYL12B EPC2 DSCC1 LIG4 H1-5 TTI1 PSMB2 CDC5L AGO1 NCOR2 POLD2 MIS12 ANAPC7 PER3 POLB FBXO43 KRT3 TYMS NOTCH1 SPTAN1 PATZ1 AURKB PSMD3 POLI CLTA WRNIP1 PTBP1 CDK19 HSPB1 MYSM1 PSMD2 RPRD1B SMTN NCAPD2 REV3L SLC5A1 TBP ABR SF3A2 CCND3 MYO9A RBBP7 CDK1 PSMA1 ANK2 ITGA8 MLH1 GINS3 MAPKAP1 ORC4 RMI2 CDC20 OPHN1 EFNB3 H3C12 MCM5 AKAP9 AKT1 FBXO31 AKT2 NEDD1 BABAM2 BTRC SNAP29 HAT1 KNL1 TFRC RAD51 RAD51C HNRNPL ESR1 RHOBTB1 STAG2 HNRNPH1 PHF10 RHOH DNMT3A LRRK2 UBE2A KAT5 ITPR2 RPS6KA1 RFC2 GINS1 PTPN11 NCOR1 IPO4 PSMD4 HSF2 PCNA TUBA1B TBCD PSMD12 PARP1 DHX38 TAX1BP1 NUF2 PRC1 NUP107 RUNX1 ITPR1 KIF20A RAD52 SOCS3 ITGA3 NCAPG SRSF9 MAPRE1 TFDP1 ATF6 TP53RK EPHA8 ANAPC4 HUS1 DAD1 H3-4 ATF2 EPM2A TIMELESS FEN1 MYB INO80E KRAS XPA MSH2 FBXW7 VCL PSPH ANAPC11 RB1 RPA1 RUNX3 PSPC1 SYNCRIP YY1 HNRNPA0 RPS27A CENPK CIB1 RAD17 KIF18A HNRNPUL1 RIPK1 MBD1 CDK7 CDC6 SUMO2 CUL4B CDC45 UNG HTT FBXO4 MYL11 TP53BP1 USF1 POLR2C EEF1A1 MYO6 RNASEH2B THRAP3 EP400 RFC5 CRY1 RFC1 PTTG1 INSM1 PAFAH1B1 AR RRBP1 SETMAR C1D SMARCD1 TUBG2 CDKN2D MYOM1 UBE2D1 LIG3 RAC2 PPP6R1 CCNB3 XRCC1 MAPK1 CENPL ACTB MYO5C RHBDL2 UCP2 USP1 RMI1 WBP11 CDC7 TUBGCP2 CBX5 NOC3L CCNA2 PSMA4 PURA JUN GINS2 MYL9 H2AC20 ANAPC16 CLEC4C YEATS4 RBBP8 GADD45A RHOG ANAPC1 PPP2CA CBX1 ERCC5 PSMC4 RAB11A ITGB5 MRGBP MTHFD1 TERF2 GTF2H1 PSMD6 CHAF1B BLM SMARCE1 PAFAH1B3 CAV1 ARL2 TDRD3 HNRNPK CHEK1 NCOA6 MAD1L1 RAB8A CHFR ACTR8 DYNC2H1 EPHB4 MYH10 KIF23 NEFH CENPA KIF4A CENPU HSP90AA1 PSMB10 INO80C PBRM1 CUL1 CCND2 WRN S100A4 BUB1 PSMD11 TUBA1A DDB1 MTHFD2L GSK3B CDK2 CTNNB1 PER1 TOPBP1 SYF2 TUBB4B PSME2 MORF4L1 PURB HNRNPD PSMA3 UBE2I STN1 TBCA SHMT2 GAD2 RUVBL2 PSMC1 CCT7 DNMT3B CCNA1 XRCC6 PLK4 POLH JOSD1 SPC24 CENPQ CCNF CLASP1 RCN1 BUB1B FAH LYN PABPN1 CYP4A22 RBL1 ITGA6 PSMD14 MACROH2A1 KPNB1 SMAD2 CLIP1 DHX9 CENPC PTK2 PPP1R3C PMS2 RHOV RAD51D E2F3 PLCB1 KAT7 ARID1A E2F1 E2F2 MUTYH TOP2A PLK1 CDKN1C NCF1 SNRNP200 PGR FANCL ZFPL1 MLST8 DMAP1 TUBG1 EGFR KAT8 PSMD10 PSMD8 RNPS1 ABAT MCRS1 ARF1 PFDN2 CHTF18 MYL7 HIRIP3 TOP3B ARID4B CRY2 CDK4 CCN1 ATRIP PSMD1 CTNND1 TSC2 ORC5 GADD45G MYH14 TUBB4A ERCC4 ID1 PSMB5 ZIC2 POLA1 TCP1 FOXM1 ACTR5 SNRPD1 YWHAG HDAC11 MTHFD1L ANAPC5 VPS72 ITPR3 PLK2 OPTN HNRNPU KMT5A ANK1 NFKB1 PPP6R2 PPP1CC EPHB2 PARP3 TUBGCP4 MAP1LC3B NSL1 PSMC5 FANCE UBE2U TLK2 HNRNPA2B1 RAD18 TERF1 DYNC1H1 PSMD13 IGF2BP1 PFDN4 SUV39H1 ATM RHOBTB2 EIF4EBP1 TFDP2 HIRA DBF4B FZR1 CCT3 UBC XPO1 POLN CDC25C MZT2B MCM8 UBQLN4 NR3C1 STAT1 RAD23B SPO11 APTX SMARCC2 CENPI FANCG CTCF ORC2 NMNAT1 MTHFD2 CSNK2A1 CHTF8 CEP250 CLTB DVL1 SEC23IP TRIM5 INSIG2 MZT1 SMARCB1 CHEK2 PCBP2 MUS81 MYL2 MYL10 GEN1 ARFGAP3 UBE2C NRAS MCMBP TIPIN CCL2 GTF3A TUBA4A PIF1 TELO2 PSMA2 KIF2A SNRPA1 CASP7 POLD3 CDKN1B AGO4 ACSS1 ATR LRP1 H3-3A POLD1 CDC26 HNRNPF HUS1B CUL4A CREBBP SNX5 LAGE3 BAG3 UBE2K HSPD1 SMU1 CLASP2 HSP90AB1 RASSF1 RECQL NFX1 CCNH ESCO2 YBX1 ING3 RHOD RHOU DBF4 GMNN PSMB11 CENPH CCNL1 SNRPB KIF2C SMC4 ZW10 EPHA5 CCNO ASF1A SIRT1 TUBA3C CYP4A11 CNBP CCNB1 WEE1 SFPQ NHLRC1 HSF1 HRAS MCMDC2 CDC25A RNASEH1 PSME4 PCLAF ING2 EPHB3 PARP9 STAG1 EHMT2 PPP6C CDK14 TOB1 LIN9 KRT14 STAT5A XRCC4 TRRAP MYH9 ING1 EPC1 AURKA FBH1 CENPO TOP1 ALYREF PARVA PSMC3 PLCB3 CDH1 UBA52 H2AZ1 KRT5 RHOJ EPHA4 TRPC6 SRC FLII ECPAS BTG1 ZFYVE19 TRPC1 TRAF7 USP7 DHFR EP300 PHF5A SF3B2 BRCC3 RNF4 APEX1 SRP54 ACTL6A MRE11 APLF BANF1 MAX ILF2 STAT3 NCOA3 PPP2R3B RPTOR LIN37 PDX1 ARID4A RAD9A PSMA6 ATAD5 PSMB6 POLL ORC3 UBE2S CDT1 OGG1 MCM9 PRKDC PPP2R3A RPS3 FBXO5 ESCO1 DTL MYL6 LIN54 TLK1 TTBK2 UBE2T TAF12 POLE2 PDS5A FRAT1 CDC27 PSMB4 ZWINT FANCF CDC23 SNAI1 RELA ACSS2 STEAP3 TOP2B EPHA1 IREB2 DNMT1 NONO RACGAP1 CDKN2B IGFBP3 ZNF622 MCM2 SMARCC1 UBFD1 TUBB2A CDK8 GAD1 DCTN2 RHOF CDC16 UCHL5 MCM6 BECN1 RBBP4 ANAPC10 KCTD13 CDC42 SARDH CDK6 TRPC3 ILF3 LIN52 BARD1 DMC1 FAAP100 ANAPC2 HNRNPR HSPB8 CTTN AGO3 GINS4 RHOC PNKP SMAD3 MSH3 ZNF207 TBCE PFDN5 CCNB2 KIF14 ITGA9 EPHA2 RFC3 TPX2 NSF CCND1 CCT4 TDP1 XRCC3 UBE2E1 E2F4 TLN1 ARL6IP5 SMARCD3 CCT5 LBR PSMC2 MLH3 POLD4 CKAP5 PARG PSMA8 TRIM28 GART TBCB ITGA5 CDKN1A POU2F1 SKP1 EPHB1 RFC4 AKAP8 SRF VPS4B BRD8 KCTD10 GOLPH3 CCT2 CCNE1 PSMC3IP MYOD1 TRPM7 CYLD DYNC1I2 PARP4 WDR1 PMF1-BGLAP PDS5B SMARCD2 NDC80 BIRC5 MORF4L2 EPHA10 TNKS2 CDK5RAP2 REV1 WDHD1 AXIN1 MCL1 SKP2 NEK2 SMC2 DCLRE1C BRCA1 DEK CCNDBP1 TAF1 HSPB7 CCNE2 HES1 UBE2V2 DLG5 MSH4 LMNB1 ERCC3 MPND SHPRH POLM PSMB7 CCNY INO80 PRKACA PSMA7 CASP3 KIT SP100 LIG1 COPA MAGOH ABL1 NFRKB WDR45B FANCA UBE2N HDAC1 TUBA3E E2F5 ERCC1 PARVB MND1 MCM3 PSMA5 CENPM VLDLR RNASEH2C PSMB8 AP2M1 GYS2 ECT2 USP14 RBL2 SMARCAL1 KIF2B CDC14A RHOB INO80B AMT FANCC SIVA1 ATP2A2 ORC1 MAD2L2 CCNK CDC20B MCM3AP RBM14 SRCAP ANAPC13 ORC6 TCF7L2 KIF11 SPATC1 MSH6 FBXW11 RUVBL1 ERCC6L ITGA2B RICTOR CDKN2C CCNC FAAP24 MYC TBK1 EPHA3 PCNT SMARCA2 RHOA TRIM17 MYBL2 H2AX PSMD7 RPA2 PSMC6 CDK13 COPB1 CBX3 BUB3 ALDH9A1 MYO9B PARP2 FUS SP1 ESPL1 RAC1 FAHD1 GADD45B ITGAV SNRPD2 FANCB PPARG ERBB2

Column: oncotarget-08-109436-s005.xlsx-Up-Neoplasia
Caption: text mining results and the matched genes for each condition can be found in **Supplementary File 4**
Genes (19): FOXM1 FBXO5 ORC6 CDK1 KIF23 ECT2 RAD54L BRCA1 BUB1 DEPDC1 BLM KIF14 RFC4 CENPN MAD2L1 TYMS MELK TRIP13 CENPI

Column: oncotarget-08-109436-s005.xlsx-Up-Unnamed_3
Caption: text mining results and the matched genes for each condition can be found in **Supplementary File 4**
Genes (18): DEPDC1 BLM MAD2L1 BUB1 CENPI ECT2 RAD54L RFC4 FBXO5 TYMS FOXM1 TRIP13 ORC6 KIF14 BRCA1 MELK CENPN KIF23

Column: oncotarget-08-109436-s005.xlsx-Up-Oncogene
Caption: text mining results and the matched genes for each condition can be found in **Supplementary File 4**
Genes (12): NETO2 MELK BUB1 KIF14 BRCA1 DBF4 CDK1 KIF23 FOXM1 ECT2 FBXO5 MAD2L1

Column: oncotarget-08-109436-s005.xlsx-Up-Nuclear_Acids_Research
Caption: text mining results and the matched genes for each condition can be found in **Supplementary File 4**
Genes (12): MCM3 TYMS MAD2L1 CDK1 UCK2 BLM BUB1 RAD1 KIF14 RFC4 KIF23 RAD54L

Column: oncotarget-08-109436-s005.xlsx-Up-Unnamed_11
Caption: text mining results and the matched genes for each condition can be found in **Supplementary File 4**
Genes (8): RFC4 BUB1 BLM TYMS KIF23 RAD1 ATRX MCM3

Column: oncotarget-08-109436-s005.xlsx-Up-The_American_Journal_of_Pathology
Caption: text mining results and the matched genes for each condition can be found in **Supplementary File 4**
Genes (8): FOXM1 BRCA1 TYMS BUB1 MELK TRIP13 MAD2L1 KIF23

Column: oncotarget-08-109436-s005.xlsx-Up-Unnamed_15
Caption: text mining results and the matched genes for each condition can be found in **Supplementary File 4**
Genes (7): MELK BRCA1 FOXM1 BUB1 TYMS KIF23 TRIP13

Column: oncotarget-08-109436-s005.xlsx-Up-The_American_Journal_of_Pathology_1; oncotarget-08-109436-s005.xlsx-Up-Unnamed_19
Caption: text mining results and the matched genes for each condition can be found in **Supplementary File 4**
Genes (14): MCM3 FOXM1 BUB1 MAD2L1 TYMS NCAPG2 MELK TRIP13 CENPI FBXO5 BLM ECT2 KIF23 BRCA1

Column: oncotarget-08-109436-s005.xlsx-Up-BMC_Bioinformatics; oncotarget-08-109436-s005.xlsx-Up-Unnamed_23
Caption: text mining results and the matched genes for each condition can be found in **Supplementary File 4**
Genes (8): FOXM1 MAD2L1 FBXO5 RAD54L KIF23 DEPDC1 BLM BUB1

Column: oncotarget-08-109436-s005.xlsx-Up-Cancer_Research
Caption: text mining results and the matched genes for each condition can be found in **Supplementary File 4**
Genes (10): MELK MSH6 TYMS KIF23 BRCA1 FOXM1 MCM3 RAD21 ECT2 MAD2L1

Column: oncotarget-08-109436-s005.xlsx-Up-Unnamed_27
Caption: text mining results and the matched genes for each condition can be found in **Supplementary File 4**
Genes (9): MSH6 ECT2 MELK BRCA1 KIF23 RAD21 FOXM1 TYMS MCM3

Column: oncotarget-08-109436-s005.xlsx-Up-Cancer_Research_1
Caption: text mining results and the matched genes for each condition can be found in **Supplementary File 4**
Genes (9): MELK RFC4 KIF23 RAD21 ARL6IP1 MCM3 CDK1 KIF14 FOXM1

Column: oncotarget-08-109436-s005.xlsx-Up-Unnamed_31
Caption: text mining results and the matched genes for each condition can be found in **Supplementary File 4**
Genes (7): MCM3 FOXM1 KIF23 ARL6IP1 RFC4 RAD21 CDK1

Column: oncotarget-08-109436-s005.xlsx-Up-Oncogene_1
Caption: text mining results and the matched genes for each condition can be found in **Supplementary File 4**
Genes (7): CDK1 RFC4 DDX11 BRCA1 BLM E2F3 MCM3

Column: oncotarget-08-109436-s005.xlsx-Up-Unnamed_35
Caption: text mining results and the matched genes for each condition can be found in **Supplementary File 4**
Genes (6): E2F3 RFC4 BLM DDX11 MCM3 BRCA1

Column: oncotarget-08-109436-s005.xlsx-Up-Clinical_Cancer_Research
Caption: text mining results and the matched genes for each condition can be found in **Supplementary File 4**
Genes (8): CDK1 RFC4 TYMS MAD2L1 FOXM1 NCAPG2 BUB1 NEMP1

Column: oncotarget-08-109436-s005.xlsx-Up-The_Journal_of_Biological_Chemistry
Caption: text mining results and the matched genes for each condition can be found in **Supplementary File 4**
Genes (7): MSH6 KIF23 CDK1 MAD2L1 MCM3 BUB1 DBF4

Column: oncotarget-08-109436-s005.xlsx-Up-Oncogene_2; oncotarget-08-109436-s005.xlsx-Up-Unnamed_47
Caption: text mining results and the matched genes for each condition can be found in **Supplementary File 4**
Genes (8): MAD2L1 MSH6 ORC6 RAD54L RFC4 BRCA1 BLM MCM3

Column: oncotarget-08-109436-s005.xlsx-Up-Molecular_Cancer
Caption: text mining results and the matched genes for each condition can be found in **Supplementary File 4**
Genes (6): TYMS FBXO5 CDC25B HPRT1 E2F3 CDK1

Column: oncotarget-08-109436-s005.xlsx-Up-Cancer_Research_2
Caption: text mining results and the matched genes for each condition can be found in **Supplementary File 4**
Genes (10): CDK1 IMMT MCM3 FOXM1 ARL6IP1 RFC4 KIF23 MELK KIF14 RAD21

Column: oncotarget-08-109436-s005.xlsx-Up-The_American_Journal_of_Pathology_2; oncotarget-08-109436-s005.xlsx-Up-Unnamed_59
Caption: text mining results and the matched genes for each condition can be found in **Supplementary File 4**
Genes (8): TRIP13 ECT2 MAD2L1 MCM3 FOXM1 BUB1 CDC25B FBXO5

Column: oncotarget-08-109436-s005.xlsx-Up-BMC_Bioinformatics_1
Caption: text mining results and the matched genes for each condition can be found in **Supplementary File 4**
Genes (6): FOXM1 CDK1 MCM3 CDC25B BUB1 BUB3

Column: oncotarget-08-109436-s005.xlsx-Up-Molecular_Cancer_Research
Caption: text mining results and the matched genes for each condition can be found in **Supplementary File 4**
Genes (9): BUB1 TRIP13 RAD1 BUB3 MSH6 BRCA1 CDK1 ELAVL1 RAD21

Column: oncotarget-08-109436-s005.xlsx-Up-Unnamed_67
Caption: text mining results and the matched genes for each condition can be found in **Supplementary File 4**
Genes (8): TRIP13 ELAVL1 BUB3 BUB1 RAD1 RAD21 BRCA1 MSH6

Column: oncotarget-08-109436-s005.xlsx-Up-Molecular_Cancer_Research_1
Caption: text mining results and the matched genes for each condition can be found in **Supplementary File 4**
Genes (6): RAD54L MCM3 BRCA1 BUB1 MELK ECT2

Column: oncotarget-08-109436-s005.xlsx-Up-Unnamed_71
Caption: text mining results and the matched genes for each condition can be found in **Supplementary File 4**
Genes (6): ATRX BRCA1 ECT2 MELK MCM3 BUB1

Column: oncotarget-08-109436-s005.xlsx-Up-Blood
Caption: text mining results and the matched genes for each condition can be found in **Supplementary File 4**
Genes (6): DDX11 ORC6 TRIP13 CDK1 BRCA1 MCM3

Column: oncotarget-08-109436-s005.xlsx-Up-Endocrinology; oncotarget-08-109436-s005.xlsx-Up-Unnamed_79
Caption: text mining results and the matched genes for each condition can be found in **Supplementary File 4**
Genes (8): MAD2L1 BUB1 MCM3 MSH6 ELAVL1 RAD21 FBXO5 ORC6

Column: oncotarget-08-109436-s005.xlsx-Up-Oncogene_3; oncotarget-08-109436-s005.xlsx-Up-Unnamed_83
Caption: text mining results and the matched genes for each condition can be found in **Supplementary File 4**
Genes (6): FOXM1 E2F3 TYMS BUB1 MAD2L1 MCM3

Column: oncotarget-08-109436-s005.xlsx-Up-Nature_Biotehnology
Caption: text mining results and the matched genes for each condition can be found in **Supplementary File 4**
Genes (9): MCM3 POLR2H MSH6 ORC6 RFC4 DKC1 CDC23 RAD21 CDK1

Column: oncotarget-08-109436-s005.xlsx-Up-Unnamed_87
Caption: text mining results and the matched genes for each condition can be found in **Supplementary File 4**
Genes (8): ORC6 CDC23 POLR2H DKC1 RFC4 MCM3 MSH6 RAD21

Column: oncotarget-08-109436-s005.xlsx-Up-International_Journal_of_Cancer
Caption: text mining results and the matched genes for each condition can be found in **Supplementary File 4**
Genes (6): MAD2L1 TRIP13 ECT2 TYMS MELK CDK1

Column: oncotarget-08-109436-s005.xlsx-Up-Neoplasia_1
Caption: text mining results and the matched genes for each condition can be found in **Supplementary File 4**
Genes (8): KIF23 ECT2 BUB1 TYMS MAD2L1 RFC4 MCM3 BRCA1

Column: oncotarget-08-109436-s005.xlsx-Up-Unnamed_95
Caption: text mining results and the matched genes for each condition can be found in **Supplementary File 4**
Genes (7): TYMS KIF23 ECT2 RFC4 BRCA1 MCM3 BUB1

Column: oncotarget-08-109436-s005.xlsx-Up-Cancer_Research_3
Caption: text mining results and the matched genes for each condition can be found in **Supplementary File 4**
Genes (5): CDK1 TYMS BUB1 MCM3 RFC4

Column: oncotarget-08-109436-s005.xlsx-Up-Oncogene_4
Caption: text mining results and the matched genes for each condition can be found in **Supplementary File 4**
Genes (7): ORC6 CRKL MAD2L1 CDC25B BUB1 CDK1 MCM3

Column: oncotarget-08-109436-s005.xlsx-Up-Unnamed_103
Caption: text mining results and the matched genes for each condition can be found in **Supplementary File 4**
Genes (6): MAD2L1 BUB1 MCM3 CDC25B CRKL ORC6

Column: oncotarget-08-109436-s005.xlsx-Up-Molecular_Cancer_1
Caption: text mining results and the matched genes for each condition can be found in **Supplementary File 4**
Genes (6): MCM3 KIF23 TYMS CDK1 MAD2L1 BUB1

Column: oncotarget-08-109436-s005.xlsx-Up-Unnamed_107
Caption: text mining results and the matched genes for each condition can be found in **Supplementary File 4**
Genes (5): BUB1 MCM3 MAD2L1 KIF23 TYMS

Column: oncotarget-08-109436-s005.xlsx-Up-Nuclear_Acids_Research_1
Caption: text mining results and the matched genes for each condition can be found in **Supplementary File 4**
Genes (6): RFC4 BUB3 CDC23 MCM3 MAD2L1 BUB1

Column: oncotarget-08-109436-s005.xlsx-Up-Unnamed_111
Caption: text mining results and the matched genes for each condition can be found in **Supplementary File 4**
Genes (5): CDC23 MCM3 BUB1 BUB3 RFC4

Column: oncotarget-08-109436-s005.xlsx-Up-Clinical_Cancer_Research_1
Caption: text mining results and the matched genes for each condition can be found in **Supplementary File 4**
Genes (11): HSP90AA1 RAD1 BLM E2F3 BUB3 BRCA1 MAD2L1 CDK1 CDC25B RAD54L MSH6

Column: oncotarget-08-109436-s005.xlsx-Up-Unnamed_115
Caption: text mining results and the matched genes for each condition can be found in **Supplementary File 4**
Genes (10): HSP90AA1 ATRX BLM MAD2L1 ERCC4 MSH6 E2F3 BRCA1 CDC25B BUB3

Column: oncotarget-08-109436-s005.xlsx-Up-Cancer_Research_4
Caption: text mining results and the matched genes for each condition can be found in **Supplementary File 4**
Genes (6): TYMS MAD2L1 CDK1 MELK RAD1 BUB1

Column: oncotarget-08-109436-s005.xlsx-Up-Nature_Genetics
Caption: text mining results and the matched genes for each condition can be found in **Supplementary File 4**
Genes (7): BLM MDC1 MSH6 RFC4 CDK1 BRCA1 MCM3

Column: oncotarget-08-109436-s005.xlsx-Up-Unnamed_123
Caption: text mining results and the matched genes for each condition can be found in **Supplementary File 4**
Genes (6): MCM3 BRCA1 BLM MSH6 MDC1 RFC4

Column: oncotarget-08-109436-s005.xlsx-Up-The_Journal_of_Cell_Biology; oncotarget-08-109436-s005.xlsx-Up-The_Journal_of_Cell_Biology_1
Caption: text mining results and the matched genes for each condition can be found in **Supplementary File 4**
Genes (6): NUP85 HSP90AA1 NUP155 RAD21 NUP160 RUVBL1

Column: oncotarget-08-109436-s005.xlsx-Up-International_Journal_of_Cancer_1
Caption: text mining results and the matched genes for each condition can be found in **Supplementary File 4**
Genes (6): MTHFD2 NUP155 KIF23 ECT2 CDK1 MELK

Column: oncotarget-08-109436-s005.xlsx-Up-Unnamed_131
Caption: text mining results and the matched genes for each condition can be found in **Supplementary File 4**
Genes (5): KIF23 ECT2 MTHFD2 MELK NUP155

Column: oncotarget-08-109436-s005.xlsx-Up-Cancer_Research_5
Caption: text mining results and the matched genes for each condition can be found in **Supplementary File 4**
Genes (5): PPAT TYMS HPRT1 CDK1 FOXM1

Column: oncotarget-08-109436-s005.xlsx-Up-International_Journal_of_Cancer_2
Caption: text mining results and the matched genes for each condition can be found in **Supplementary File 4**
Genes (6): CDK1 FBXO5 RAD54L MAD2L1 BRCA1 BUB1

Column: oncotarget-08-109436-s005.xlsx-Up-Nuclear_Acids_Research_2
Caption: text mining results and the matched genes for each condition can be found in **Supplementary File 4**
Genes (7): BRCA1 CENPI KIF23 CDK1 MAD2L1 MELK TYMS

Column: oncotarget-08-109436-s005.xlsx-Up-Unnamed_147
Caption: text mining results and the matched genes for each condition can be found in **Supplementary File 4**
Genes (6): KIF23 BRCA1 MELK TYMS CENPI MAD2L1

Column: oncotarget-08-109436-s005.xlsx-Up-Blood_1
Caption: text mining results and the matched genes for each condition can be found in **Supplementary File 4**
Genes (6): BUB1 FBXO5 CDK1 FOXM1 TRIP13 CDC23

Column: oncotarget-08-109436-s005.xlsx-Up-The_Journal_of_Biological_Chemistry_1; oncotarget-08-109436-s005.xlsx-Up-Unnamed_155
Caption: text mining results and the matched genes for each condition can be found in **Supplementary File 4**
Genes (5): BLM CDC25B ORC6 HPRT1 MCM3

Column: oncotarget-08-109436-s005.xlsx-Up-Blood_2
Caption: text mining results and the matched genes for each condition can be found in **Supplementary File 4**
Genes (10): TEX10 RAD1 DDX11 NCAPG2 AARS1 TRIP13 FOXM1 CDK1 ARL6IP1 RNPS1

Column: oncotarget-08-109436-s005.xlsx-Up-Unnamed_159
Caption: text mining results and the matched genes for each condition can be found in **Supplementary File 4**
Genes (7): AARS1 ARL6IP1 TRIP13 RAD1 RNPS1 DDX11 FOXM1

Column: oncotarget-08-109436-s005.xlsx-Up-International_Journal_of_Cancer_3
Caption: text mining results and the matched genes for each condition can be found in **Supplementary File 4**
Genes (5): MAD2L1 TAF5 CDK1 RFC4 KIF23

Column: oncotarget-08-109436-s005.xlsx-Up-Nuclear_Acids_Research_3
Caption: text mining results and the matched genes for each condition can be found in **Supplementary File 4**
Genes (5): MSH6 BRCA1 MDC1 CDK1 BLM

Column: oncotarget-08-109436-s005.xlsx-Up-Bioinformatics; oncotarget-08-109436-s005.xlsx-Up-Unnamed_171
Caption: text mining results and the matched genes for each condition can be found in **Supplementary File 4**
Genes (6): BUB1 MSH6 KIF23 BLM ORC6 HPRT1

Column: oncotarget-08-109436-s005.xlsx-Up-PROTEOMICS
Caption: text mining results and the matched genes for each condition can be found in **Supplementary File 4**
Genes (5): CDC23 NUP85 MAD2L1 NSL1 NUP160

Column: oncotarget-08-109436-s005.xlsx-Up-PROTEOMICS_1
Caption: text mining results and the matched genes for each condition can be found in **Supplementary File 4**
Genes (5): NUP160 NSL1 CDK1 MAD2L1 NUP85

Column: oncotarget-08-109436-s005.xlsx-Up-BMC_Cancer
Caption: text mining results and the matched genes for each condition can be found in **Supplementary File 4**
Genes (5): ACTL6A PPAT ELAVL1 NUP160 RAD54L

Column: oncotarget-08-109436-s005.xlsx-Up-Unnamed_183
Caption: text mining results and the matched genes for each condition can be found in **Supplementary File 4**
Genes (5): ATRX NUP160 PPAT ACTL6A ELAVL1

Column: oncotarget-08-109436-s005.xlsx-Up-Blood_3
Caption: text mining results and the matched genes for each condition can be found in **Supplementary File 4**
Genes (5): KIF14 RUVBL1 NOL11 TRIP13 RFC4

Column: oncotarget-08-109436-s005.xlsx-Up-Neoplasia_2
Caption: text mining results and the matched genes for each condition can be found in **Supplementary File 4**
Genes (5): CDK1 CDC23 CDC25B BUB1 MAD2L1

Column: oncotarget-08-109436-s005.xlsx-Up-Molecular_Endocrinology
Caption: text mining results and the matched genes for each condition can be found in **Supplementary File 4**
Genes (5): BUB1 BRCA1 TYMS CDK1 DEPDC1

Column: oncotarget-08-109436-s005.xlsx-Up-Cancer_Research_6
Caption: text mining results and the matched genes for each condition can be found in **Supplementary File 4**
Genes (5): FOXM1 CDC25B CDK1 MCM3 BLM

Column: oncotarget-08-109436-s005.xlsx-Up-stem_cells; oncotarget-08-109436-s005.xlsx-Up-Unnamed_204
Caption: text mining results and the matched genes for each condition can be found in **Supplementary File 4**
Genes (8): BRCA1 MAD2L1 FOXM1 ECT2 BUB1 FBXO5 DBF4 DEPDC1

Column: oncotarget-08-109436-s005.xlsx-Up-Journal_of_Experemental_Medcine; oncotarget-08-109436-s005.xlsx-Up-Unnamed_208
Caption: text mining results and the matched genes for each condition can be found in **Supplementary File 4**
Genes (5): FOXM1 TRIP13 TAF5 ORC6 BRCA1

Column: oncotarget-08-109436-s005.xlsx-Up-Bioinformatics_1
Caption: text mining results and the matched genes for each condition can be found in **Supplementary File 4**
Genes (5): CDK1 HSP90AA1 BUB1 IFI30 MAD2L1

Column: oncotarget-08-109436-s005.xlsx-Up-Clinical_Cancer_Research_2; oncotarget-08-109436-s005.xlsx-Up-Unnamed_216
Caption: text mining results and the matched genes for each condition can be found in **Supplementary File 4**
Genes (6): PTDSS1 RAD21 NUCKS1 COG2 AARS1 NVL

Column: oncotarget-08-109436-s005.xlsx-Up-Cancer_Research_7
Caption: text mining results and the matched genes for each condition can be found in **Supplementary File 4**
Genes (5): TRIP13 MELK CENPN ELAVL1 DONSON

Column: oncotarget-08-109436-s005.xlsx-Up-Neoplasia_3
Caption: text mining results and the matched genes for each condition can be found in **Supplementary File 4**
Genes (5): MDC1 TYMS BUB1 MEST CDK1

Column: oncotarget-08-109436-s005.xlsx-Up-The_Journal_of_Cell_Biology_2; oncotarget-08-109436-s005.xlsx-Up-Unnamed_228
Caption: text mining results and the matched genes for each condition can be found in **Supplementary File 4**
Genes (5): NUP155 ADAR MCM3 ELAVL1 CRKL

Column: oncotarget-08-109436-s005.xlsx-Up-Molecular_Cancer_Research_2
Caption: text mining results and the matched genes for each condition can be found in **Supplementary File 4**
Genes (5): MCM3 MAD2L1 RFC4 ELF4 CDC25B

Column: oncotarget-08-109436-s005.xlsx-Up-Cancer_Research_8
Caption: text mining results and the matched genes for each condition can be found in **Supplementary File 4**
Genes (5): RFC4 MAD2L1 FOXM1 CDC25B CDK1

Column: oncotarget-08-109436-s005.xlsx-Up-Nuclear_Acids_Research_4; oncotarget-08-109436-s005.xlsx-Up-Unnamed_240
Caption: text mining results and the matched genes for each condition can be found in **Supplementary File 4**
Genes (6): ACTL6A HSP90AA1 MTMR4 EIF2S2 MSH6 AARS1

Column: oncotarget-08-109436-s005.xlsx-Up-Neoplasia_4
Caption: text mining results and the matched genes for each condition can be found in **Supplementary File 4**
Genes (5): ECT2 MAD2L1 BUB1 CDK1 CDC25B

Column: oncotarget-08-109436-s005.xlsx-Up-Blood_4
Caption: text mining results and the matched genes for each condition can be found in **Supplementary File 4**
Genes (6): MCM3 KIF14 TYMS BRCA1 POLR2H MAD2L1

Column: oncotarget-08-109436-s005.xlsx-Up-Unnamed_248
Caption: text mining results and the matched genes for each condition can be found in **Supplementary File 4**
Genes (5): MCM3 BRCA1 TYMS KIF14 POLR2H

Column: oncotarget-08-109436-s005.xlsx-Up-Genes_Chromosomes_and_Cancer
Caption: text mining results and the matched genes for each condition can be found in **Supplementary File 4**
Genes (8): DKC1 RFC4 POLR2H PRKCI RAD1 LSG1 NUP155 ZNF473

Column: oncotarget-08-109436-s005.xlsx-Up-Unnamed_252
Caption: text mining results and the matched genes for each condition can be found in **Supplementary File 4**
Genes (7): RAD1 ZNF473 PRKCI RFC4 POLR2H DKC1 NUP155

Column: oncotarget-08-109436-s005.xlsx-Up-Oncogene_5
Caption: text mining results and the matched genes for each condition can be found in **Supplementary File 4**
Genes (5): NCAPG2 E2F3 CDK1 MAD2L1 NUCKS1

Column: oncotarget-08-109436-s005.xlsx-Up-British_Journal_of_Cancer
Caption: text mining results and the matched genes for each condition can be found in **Supplementary File 4**
Genes (8): BUB1 CDK1 FOXM1 IFI30 PSMA6 MAD2L1 BUB3 RFC4

Column: oncotarget-08-109436-s005.xlsx-Up-Unnamed_260
Caption: text mining results and the matched genes for each condition can be found in **Supplementary File 4**
Genes (7): BUB3 IFI30 MAD2L1 BUB1 PSMA6 FOXM1 RFC4

Column: oncotarget-08-109436-s005.xlsx-Up-Blood_5
Caption: text mining results and the matched genes for each condition can be found in **Supplementary File 4**
Genes (5): CDK1 IFI30 WBP11 EIF2S2 RAD1

Column: oncotarget-08-109436-s005.xlsx-Up-Cancer_Research_9
Caption: text mining results and the matched genes for each condition can be found in **Supplementary File 4**
Genes (6): RUVBL1 CDC23 CDK1 MCM3 CDC25B BUB3

Column: oncotarget-08-109436-s005.xlsx-Up-Unnamed_268
Caption: text mining results and the matched genes for each condition can be found in **Supplementary File 4**
Genes (5): BUB3 CDC23 RUVBL1 CDC25B MCM3

Column: oncotarget-08-109436-s005.xlsx-Up-BMC_Genomics
Caption: text mining results and the matched genes for each condition can be found in **Supplementary File 4**
Genes (8): SLC25A17 MCM3 LHX2 BRCA1 TRIP13 CDK1 DEPDC1 TYMS

Column: oncotarget-08-109436-s005.xlsx-Up-Unnamed_272
Caption: text mining results and the matched genes for each condition can be found in **Supplementary File 4**
Genes (7): DEPDC1 BRCA1 TYMS TRIP13 LHX2 MCM3 SLC25A17

Column: oncotarget-08-109436-s005.xlsx-Up-Neoplasia_5
Caption: text mining results and the matched genes for each condition can be found in **Supplementary File 4**
Genes (9): FBXO5 ORC6 MELK BLM RFC4 ECT2 DBF4 TRIP13 CDK1

Column: oncotarget-08-109436-s005.xlsx-Up-BMC_Genomics_1
Caption: text mining results and the matched genes for each condition can be found in **Supplementary File 4**
Genes (7): LHX2 SLC25A17 BUB1 KIF23 BRCA1 TRIP13 TNPO1

Column: oncotarget-08-109436-s005.xlsx-Up-Unnamed_280
Caption: text mining results and the matched genes for each condition can be found in **Supplementary File 4**
Genes (7): SLC25A17 BUB1 MIP BRCA1 KIF23 LHX2 TRIP13
